Source: Rummagene, which extracts columns of genes from supplementary tables. Genes are given as human symbols even where the study used another organism, and not in the table's order.

Genes (19): FAU, HTR1E, PSMD1, RPS13, RPS15, RPS16, RPS17, RPS18, RPS19, RPS20, RPS21, RPS23, RPS24, RPS25, RPS26, RPS27, RPS28, RPS29, RPS5
Column: 13643_2018_Article_847.nxml--No
Caption: The key words which will be used in this study are included in Table **1**  Search strategies for CINAHL databaseS31S30S29S28S27S26S25S24S23S22S21S20S19S18S17S16S15S14S13S12S11S10S9S8S7S6S5S4S3S2S1

Paper: PMC6238397
